Paper: PMC9977299
Gene lists read by software from the paper's tables and supplementary files (Rummagene). Names were converted to human gene symbols, whatever the organism studied; row order is not kept.

Column: jciinsight-8-163789-s202.xlsx-72h_P-E_v_Baseline_ttests-Assay; jciinsight-8-163789-s202.xlsx-72h_P-I_Mild_VD_-_vBase_Total-Assay; jciinsight-8-163789-s202.xlsx-72h_P-I_Mild_VD_vBase_Total-Assay
Caption: Supplemental table 4
Genes (77): ADA, ARTN, AXIN1, CCL11, CCL13, CCL19, CCL2, CCL20, CCL23, CCL25, CCL28, CCL3, CCL4, CCL7, CCL8, CD244, CD274, CD40, CD5, CD6, CD8A, CDCP1, CSF1, CST5, CX3CL1, CXCL1, CXCL10, CXCL11, CXCL5, CXCL6, CXCL8, CXCL9, DNER, FGF19, GDNF, HGF, IFNG, IL10, IL10RA, IL10RB, IL12B, IL13, IL17A, IL17C, IL18, IL2, IL20RA, IL2RB, IL33, IL4, IL5, IL6, IL7, KITLG, LIF, LIFR, LTA, MMP10, NGF, NRTN, NTF3, OSM, S100A12, SIRT2, SLAMF1, STAMBP, SULT1A1, TGFA, TNF, TNFRSF11B, TNFRSF9, TNFSF10, TNFSF11, TNFSF12, TNFSF14, TSLP, VEGFA

Column: jciinsight-8-163789-s202.xlsx-72h_P-I_Mild_VitD_-_v_Baseline-Assay; jciinsight-8-163789-s202.xlsx-72h_P-I_Mild_VitD_v_Baseline-Assay; jciinsight-8-163789-s202.xlsx-72h_P-I_Severe_VD_-_v_Baseline-Assay; jciinsight-8-163789-s202.xlsx-72h_P-I_Severe_VD_v_Baseline-Assay; jciinsight-8-163789-s202.xlsx-6wk_P-I_Mild_VD_-_v_Baseline-Assay; and 7 more
Caption: Supplemental table 4
Genes (20): CCL19, CCL2, CCL20, CCL3, CD40, CD5, CSF1, CX3CL1, CXCL1, CXCL10, CXCL8, CXCL9, DNER, IL6, IL7, KITLG, OSM, S100A12, TNFRSF11B, TNFRSF9
